Gene lists read by software from the paper's tables and supplementary files (Rummagene). Names were converted to human gene symbols, whatever the organism studied; row order is not kept.

Genes (43): ANLN, AURKB, BOP1, CCNB1, CDCA8, CDK1, CDKN3, CENPA, CPSF6, DCAF13, DHX9, EIF3H, EME1, FANCI, HNRNPU, ILF3, KIF23, KIF2C, KPNA2, LMNB1, MCM2, MCM3, MCM4, MCM6, MCM7, MKI67, NEK2, NUCLEOLIN, PABPC1, PCLAF, POLR2H, PRC1, RAD51, RAD54L, RFC4, RPL37, RPLP2, SNRPA, SNRPD1, SPC25, TOP2A, TTK, ZNF207
Column: ijgm-14-9671.nxml--Features
Caption: Forty-three LLPS-related genes were considered as OS-associated genes in univariate Cox analysis (**Table 1**)  The Liquid-Liquid Phase Separation-Related Overall Survival-Associated Genes and CoefficientsBetaANLNAURKBBOP1CCNB1CDCA8CDK1CDKN3CENPACPSF6DCAF13DHX9EIF3HEME1FANCIHNRNPUILF3KIF23KIF2CKPNA2LMNB1MCM2MCM3MCM4MCM6MCM7MKI67NCLNEK2PABPC1PCLAFPOLR2HPRC1RAD51RAD54LRFC4RPL37RPLP2SNRPASNRPD1SPC25TOP2ATTKZNF207

Paper: PMC8684409
